Gene lists read by software from the paper's tables and supplementary files (Rummagene). Names were converted to human gene symbols, whatever the organism studied; row order is not kept.

Genes (10): CCL5, HAMP, BDNF, HEPH, CXCR4, CCL11, POU5F1, C3, IL6, TNFSF8
Column: 13287_2025_4273_MOESM5_ESM.docx-0-Gene

Paper: PMC11951670
